Paper: PMC4231480
Gene lists read by software from the paper's tables and supplementary files (Rummagene). Names were converted to human gene symbols, whatever the organism studied; row order is not kept.

Column: v1.xml-Table_4-Gene
Genes (5): ANXA3, GBX2, KIF18A, SLC27A6, TBXT
